Gene lists read by software from the paper's tables and supplementary files (Rummagene). Names were converted to human gene symbols, whatever the organism studied; row order is not kept.

Genes (5): AMH, BRD2, PLOD1, PRL, TBXT
Column: 12905_2025_Article_4113.nxml-Table_5-Hormone_Cytokine

Paper: PMC12642147
